Source: Rummagene, which extracts columns of genes from supplementary tables. Genes are given as human symbols even where the study used another organism, and not in the table's order.

Genes (580): DDX6, PRKCQ, CSNK1E, TEK, SRSF4, PTPN11, CACNA2D3, RRAS2, GABRA5, SCARB1, GSTA1, ATP8A1, PVR, PCTP, CDKL1, RBFOX1, P3H2, NBEA, SLC25A12, GPR35, KCNC2, SH2B1, SCNN1D, CACNA2D2, DDAH1, GRIK3, TUBA4B, ATP10A, CADPS, NMNAT1, EYS, APP, CACNG4, MAEA, GABRR3, SLC22A25, IGFBP5, ULK3, P2RX7, SGK3, DYNC2H1, SLC9A3, CYSLTR2, SLC4A4, APLP2, GRAMD1B, NALCN, RAF1, ADGRD1, ALDH5A1, PDXK, NUDC, ECHS1, CACNA1H, ITPR1, ESRRG, STS, NT5C2, CNR2, PITPNA, CHRNB4, DGKB, LCN1, MYO3A, PIK3CG, FAM178B, OCRL, NRP2, RRM1, PRKCA, CTNNA3, JUP, TRAPPC4, SGK1, PTPRD, TYK2, PLCB1, HDAC4, MAPK15, PFN2, CERKL, BRCA2, SPSB2, MAP4K1, SORCS2, HTR2C, MMP15, ATP6V0A2, MAPK14, CYP4F12, SCN1A, POU2F1, TSHR, CLASP1, SLC6A1, SBK1, TP73, REV1, CAMK4, PCCA, ARHGAP24, ADRA1B, ENPEP, ATP2B2, GM2A, SRD5A2, LARS2, ADORA3, KCNJ15, HADHA, P4HA1, CD247, NDUFA13, CACNG2, SLC15A2, ESRRB, KCNB2, SNU13, KCNMA1, GRIK2, FGFR4, GRM5, CTNNA2, GSK3B, NEDD4, NMT1, SOD1, AXIN1, KCNN3, NAT1, LAMA5, MTHFR, ECI2, NMT2, MAPT, AGXT2, GPI, PEBP4, SF3A3, AHR, FLT4, CHRM2, ACADSB, MRC1, AGBL4, ANTXR2, PAK4, EDNRB, GRIN2A, FARS2, KLC1, CHRM5, MSLN, PAM, LDLR, ZNF697, GREM2, RABGAP1L, EGLN3, VKORC1L1, PDPK1, ALPL, LAMA3, TLK2, SCN3A, BAD, METAP1, RGS5, HTR3A, NDUFV3, PDE4D, SULT2A1, ATP6V1A, PLCL1, PDE4A, MTRR, ELN, PDCD1, PDE5A, CACNA2D1, ABCG2, SLC30A10, ZNF565, PDGFD, ACAT1, DDR2, CRY1, BCAT2, MAP2K4, ABCB11, CSMD1, DMD, GRM7, RIOK3, ULK2, NFATC1, S1PR4, ATP2B4, LDHB, TRIB2, FTO, LTK, GUCY1A2, CDK8, KDR, SLC5A8, SLC19A1, GABRG2, HSPG2, SUCLA2, PTH2R, KIF6, MAP4K5, ADGRL3, CPQ, MAP3K13, FARP2, PARD3B, SLC16A2, STAB2, ULK1, LAP3, GRK5, ADORA2A, ZNF423, MTOR, NRXN1, GABRG3, TMPRSS2, SDHD, ACACA, NID1, COA1, PTPN4, ARID5B, MYH14, LAMA1, GUSB, HLCS, STK3, MBL2, NARS2, PROX1, OAS1, FXN, MAP3K12, AZGP1, EPHB1, CHRFAM7A, FN1, TAPBP, DCLK2, DNMT3B, GCSH, GAPVD1, RIPK4, UGT2B7, HNF4G, MCCC1, EPHA6, DAPK2, BMP5, KRAS, KY, KCNC1, SLIT1, PDE2A, ITPR2, SCMH1, PDE8A, TMX2, KCNQ1, BDNF, INPP5B, FLT1, KCNQ2, PDE11A, SYNE2, DSCAM, CYP3A7, RPS6KA3, NRG1, GABRB3, CSNK2A1, MYLK, GABBR2, ERBB2, ALDH3B2, GALNT18, NMRAL1, RIPK1, PEBP1, KCNJ10, CHRNA7, STK32A, VWF, PRKAR2B, RABEP1, ASIC2, EPHA7, MGMT, TBC1D32, CERS6, GRM8, CACNA1E, KCNH1, COL2A1, MUC16, HDGF, CHUK, ACO1, FLT3, RHEB, SLC44A1, TPO, IMPG2, TAOK1, ABCC9, VCAN, C6, LPA, CDKAL1, SNCA, LPL, SLC7A7, PCSK9, SLC4A10, DPP6, SLC25A21, CYP2E1, SLC39A11, TPK1, HIPK2, DBH, TAB2, RARB, RHOA, MGAT4A, TRPM3, MARK1, PDE4B, MYLK3, ACVR2A, CSNK1G1, PDE9A, HPSE, SBK3, BCO1, SRPK2, ATP6V0E1, ARSB, APOH, UBA1, TRPM6, HAO2, RYR2, SCNN1B, LRMDA, FGFR2, NUBPL, ALDH9A1, CADPS2, KCNIP1, GRIN2D, DPYS, LRAT, HDAC9, MARK3, TLR5, PTEN, PRDX2, TNIK, MAP3K5, MAP3K3, PAH, UBE2I, CFAP44, PTK2, METTL21A, MAPK4, PCSK2, RCAN1, TBL1XR1, TLL2, KCNS2, KCND2, SMPD3, MYT1L, INSR, SOAT1, TREML4, PCMT1, IGSF10, PDE1C, PSMB2, ANO2, TLK1, EEA1, PRKCB, ITPR3, KCNMB2, HRH1, CROT, SPOPL, FAM20A, CDC42, CA4, CUX2, UTRN, COQ8A, ANO1, MGST1, CCDC85C, CACNA1A, ATOX1, CLOCK, SULT2B1, MDGA2, MGAM, NEDD4L, SLC16A6, CA10, UGT2B4, MAP3K15, CLDN16, TJP1, RORA, KLK7, RCBTB2, TNRC6A, FHIT, HDAC5, GYG1, RXRA, EPAS1, ADCY2, SPIRE2, SLC28A3, FAAH, ABCB5, ADCY5, CDK9, DPYD, TPMT, GRIN2B, HMGCL, ESD, LIPC, CLCN6, THSD7B, NRG3, BCAT1, SLC29A1, HABP4, ERBB4, ECE1, EPHA4, GRM3, CDK15, MAD1L1, ESYT2, ITGA4, CELF4, MGST3, GGH, HDAC2, MSRA, TPH2, SLC39A10, RYR3, EGFR, ITIH4, PTPRM, BMPR1A, MLLT3, GPHN, CACNB2, TREM1, PADI2, CADM2, ACLY, PDE3A, FMO5, EPDR1, NT5C1A, RAD52, ALK, GLYATL1, PCCB, PIK3C2G, P3H3, CPB2, ADRA1A, HLA-DQB1, PRRC2A, RYR1, SLC7A1, ZMPSTE24, SLC6A6, MAPK10, ATP2B1, AKT2, MMP24, C5, ADK, DAPK1, SLC1A6, GPT2, SLC25A13, SLC6A5, TNNI3K, PLCE1, PRKACB, ATP2C2, DENND4A, HK1, NPC1L1, ARAP2, GMDS, ZMAT4, GRIK4, INVS, PDE10A, CA8, FBN3, CR1, GABRB1, SMG6, ACVR1, WNT5B, CNGA1, NT5C, PAK3, RGN, CFH, ACACB, NDUFS4, GSTM1, ATF2, TGM4, BHMT, LRP2, AADACL2, ASS1, PADI4, FSIP1, XIRP2, COA8, NUMA1, SULT1A1, RB1, SCAP, ABAT, TXK, OPCML, RBMS3, GAK, TXNRD2, GLYAT, ABCA1, RIPOR2, CRHBP, KLRD1, SEC14L3, GUCY2C, DPYSL2, GCK, STK38L, CACNG3, CDKN2B, SLC28A1, KCNQ5, HMGB1, KCNQ3, FBXL17, NMNAT3, CHRM3, MAP2, ACTB, YWHAQ
Column: mmc4.xlsx-Sheet1-Unnamed_5

Genes (2234): BLVRA, PRODH, SLC1A5, ASPG, NTNG1, CD44, RGS17, HIF1A, CDK16, GPX6, CDH23, AVPR1B, COL3A1, NUDT9, SIGLEC1, AZIN2, TBXT, MAPK10, ALOX15, CYP26C1, SLC39A9, CYB5R4, LRMDA, SF3B3, SLC36A1, TANC1, GPR35, NAGK, KCNA5, TYMS, STAT6, NDUFS6, ACTR2, PDE1A, ACY3, ERN1, ALDH18A1, P3H2, SFPQ, DPEP1, C8G, C1QA, NEK5, CACNG5, SLC52A2, ACADSB, NDUFA3, HCAR3, PTK2, HTR3B, MMP15, ATF6, TYR, HADH, FOXP3, MTNR1A, KCNA7, LDHAL6A, TESMIN, MAP3K1, UGT3A1, PADI4, NDUFB5, SERPINA1, KCNK6, HCRTR1, SLAMF7, DRD4, ESYT2, TKT, HNRNPD, CAPN3, BCR, MARK3, DCBLD1, ALDH3B2, CHRNA9, SLC15A1, MMP14, CD86, RGN, KRT6A, ACVR1, SUCLG1, IRAK1, ENPP1, TNFRSF10B, PEBP4, DIABLO, GCA, MUC16, PCCA, AGXT2, TG, TST, ARL3, RANBP1, RRBP1, ALDH2, LCN1, KIF6, CCNA2, DCPS, GSTP1, EIF2AK2, IFNL3, ADAM17, CCR2, LAMA3, NGF, S1PR4, RPL23A, GBP6, PNPLA3, CACNA1A, RAMP2, CRBN, SCARB1, RUVBL2, SLC13A3, PTK2B, P2RX7, PARK7, TUBA1C, VTN, TGM2, SCN1A, HNRNPH1, NMNAT3, PDE11A, DBI, SLC2A2, FPR1, RDH13, LALBA, SLC39A12, ATP6V1E2, BMPR1B, FCER1A, SI, ARAP2, ABL1, CYP11A1, UBR4, ATP10A, SORCS2, MYD88, ERCC1, MCAT, P3H3, ABCG5, RHBDF2, NDUFV1, CDKL1, P2RY2, DAPK1, SLC12A7, PTGFR, SULT1C3, IRAK4, HLA-DRB5, SLC22A16, ENPEP, LRRK2, ARSB, NOS1, SFTPD, SLC4A1, ACSL4, ADAM10, LGALS2, DHRS3, MTHFR, CLK1, SUCLA2, MYH11, POM121L2, SSTR5, FBXL19, CACNA1I, SLC22A1, TUBB6, CA5A, TLR5, APAF1, CNPY4, TESK1, CEP72, RAD51, C8A, SLC22A2, PIK3C2G, DDHD1, GPRC5A, ZNF565, KCNJ10, SERPINA6, SLC22A8, NUBPL, PDE1C, PSMB10, GABRE, MMP1, AMY2B, MED1, HSD3B2, F8, ATP6V1B1, CAST, PIK3C3, FGFR3, DBH, ADAMTS13, TRIB3, GABRA3, SLC18A2, BCL2L2, PARP2, IL12A, CA10, SPHK2, OGFOD2, FMO5, IGF2R, NDUFS3, CTNS, PML, TSC1, OXTR, CSF2RB, PKN2, ADRA1A, JAK3, UPP2, POLK, CYP2F1, CXCR1, APRT, COQ2, ACAN, PPP1CC, ACO1, GANAB, MAD1L1, KCNA3, GAA, RHCG, LIPT1, ESR2, LDHC, CFI, HSD3B1, ZNF568, CACNA1G, GPX7, SPSB2, TRPA1, PSMB5, HAO2, ABCC6, MAPK7, PLA2G6, GRIN3A, ANGPT2, ERICH3, CTPS1, PARP15, GSS, HMGCL, SHBG, PON2, CLNK, TXNRD1, MAP2K5, SULT2B1, ZNF697, DGAT2, KCNT2, GUCY1A2, ACSL1, RXRA, SPTBN1, TF, SLC6A6, MTFMT, NCOA1, MYLK4, CUX2, CAMK4, FBP1, REV3L, SLC38A2, TLR7, PCK1, MPG, CSRNP3, NEK4, GLT6D1, TRPV3, C9orf72, AGT, GLRX2, IGLL1, LIG1, ADD1, RSL24D1, GPR18, E2F7, CYP2D6, CAPNS1, B4GALT2, GLYATL2, CHRNB1, UGT1A8, ATIC, ALDH1A1, PLK2, CA9, MAP3K15, TAOK2, BECN1, NQO1, MAP4K1, KCNIP4, CD3G, L3HYPDH, FLT3, DGUOK, ASIC2, GP1BA, BHMT, THRB, GALNT14, CPNE1, SLC2A5, DCXR, PIK3C2B, C6, TXNRD2, FARSB, CAMKK1, COQ8A, OPLAH, ITIH1, RALBP1, PLA2G2A, ALG10, SRPK2, COMT, CA14, RGS2, MSANTD1, NUAK2, CHRNA2, PDE2A, UPP1, S100A1, BRCA2, FAM177A1, SLC5A3, GRM7, SLCO1A2, SLCO1B1, MASP2, CSRP1, ENOSF1, ECT2L, CEP68, FNTA, ADRB2, IDUA, FOLR2, SLC13A1, PI4KB, PHYKPL, ABCC2, HEMK2, ABCG8, ACACA, ANKK1, F3, NMT2, OAS1, EGFR, SOAT1, NPHS1, ATP1A4, SLC44A1, CA1, SLC1A2, PIK3CG, RET, HSPD1, SLC12A4, BDKRB2, ABCC5, GNAS, SCN11A, TNNI3K, AKR1C2, KCNQ2, HSF1, JAK2, IFNGR1, EPB41, KRT2, DLG4, SOAT2, MMP28, HDAC6, HDAC7, CD19, APLP2, RBFOX1, PRSS3, AURKB, RCAN1, ASGR2, PTPRS, RRM2B, PRMT3, IQGAP1, FRK, NR1H2, EPHB4, ACO2, MTHFD2, MSRB2, CHDH, ABCA5, ARPC1B, HRH2, HDAC5, GPER1, PSMB4, TSHR, AIFM1, ABCG2, IL13, PDE6H, STK24, GATA3, BLK, SLC14A2, KCNMB3, RGS4, NFATC2, MMP25, PRP4K, RPL4, GNG2, KRT8, SLC13A2, SLC4A8, TOP1MT, SPG7, TNFRSF9, FAAH, GABBR2, PSMB1, MMAA, QPRT, DGKQ, NFKBIB, SULT1E1, GSTA2, MMP11, RARRES1, NPY5R, BPHL, AQP7, MUSK, CACNB2, ACACB, IDH1, SLC29A3, PTGIR, FCGR2A, NDUFA11, CYP2C19, DDAH1, AGBL4, KCNN4, XRCC3, DUT, ECE1, NMT1, SLC6A4, SLC39A5, CYB5R3, AKR1C1, TARS2, SLC19A2, CACNB3, CREBBP, HPSE, PCCB, ENO3, SLC4A10, HSD17B4, AK2, PON3, TRPM8, CIT, DPYS, SEMG1, CHIA, APOH, MAP3K13, IGH, CHIT1, IKBKB, ADH7, TRPM3, MYL6B, GSTM2, CACNA2D4, DTNBP1, SLC25A32, AZGP1, IMPA1, CDO1, PSMB3, KLRC1, CXXC4, CASQ1, RIOK2, CAPN10, MMP20, ALDH4A1, CRABP1, SOX10, ICA1, MUTYH, PLCD3, SERPINA7, UQCRC1, LCT, HTR3A, SLC2A1, LDHB, ALAS1, MYLK, MARK4, DGKI, MPL, ITGA5, SMS, MERTK, ERBB3, ITPR3, SH2B1, PDE6B, GRIK5, CYP26A1, GSTA3, CTNNA3, TNFRSF11B, CD33, GABRG2, FAH, CR1, SCMH1, MOCOS, CYP7A1, ADRB1, BAD, BMP5, CYP2A6, KDR, FGD4, PIGM, ARHGEF28, SLCO4C1, GPNMB, CDH11, SLC25A29, SCNN1A, NDUFS4, TNFRSF8, MAPK4, COL1A1, NDUFB9, MOB3B, PKIA, TACR3, DUSP23, SYN1, KRT7, KRT12, LCMT2, GAL, UROD, P4HTM, POR, CYP1A1, COX17, ENO1, PPIF, ZNF816, PTPRB, PTGER1, OXCT1, XBP1, CES1, CYB5B, CA5B, KCNA10, PNLIP, UQCRH, FDXR, PTGIS, LAMA5, VDR, SLC25A2, PEAR1, KLC3, RABGAP1L, HRNR, CCT3, CKMT1A, MMP7, CCKBR, TAOK3, SEPSECS, PPP2R5C, NTSR2, VEGFB, ACAA1, AAK1, LRP1, CFAP44, ERCC4, SUGCT, MMP8, MAN1B1, F12, LRG1, DGKH, CLEC3B, TPMT, DSE, ATG16L1, CDK4, ATP1A2, NCAM1, FAM178B, SLC12A3, SPOPL, FCN3, KNG1, CAMK1D, ZYX, PLEKHH2, SCYL1, KCNQ4, BMP4, NRG3, PTPN4, RAPGEF5, RHD, IL23R, MT1A, PRNP, DIAPH3, TGM1, CHEK2, PDE4D, HLCS, NEK9, QPCT, HDGF, ANO2, PGM1, OPRK1, NFS1, SULT1A1, GPT, SV2C, PDE1B, HMOX1, C1S, UGGT2, CALR, HABP2, GRM4, PLD2, CFH, SLC6A9, LOX, SLC26A4, GABRA4, AKT2, RYR3, TBX2, TAAR1, MGMT, MCCC1, DECR1, TOLLIP, SCN4A, MAOB, CPB1, GLA, ZMPSTE24, SLC25A10, WNK1, PAK5, PTGR2, DARS2, CPA1, CALCB, WAS, CAMLG, PAX4, SLC25A18, SLC38A1, PDIA2, ALDH7A1, SLC7A8, ADGRV1, HNRNPF, APOA4, MMP17, EXO1, HTR4, PRLR, ABCC1, ICAM1, CYP3A43, ALDH1B1, SLC6A5, SSTR3, MYLK3, SFTPA1, CREB1, KYNU, SLC39A6, SACM1L, CLASP1, MAPK9, AKR1B1, SCLY, ACSS1, MTOR, PYCR2, NAGA, SLC4A5, C8orf34, PHYH, HGF, TRPV2, COPG1, STAB2, MGP, NADSYN1, AQP1, ABCB5, SLCO1C1, SIGMAR1, ADAM28, SLC2A9, AKR1D1, SLC5A7, MS4A2, FSHR, CCL11, AXL, KCNC4, TDO2, RRP7A, NOD2, LYZ, RPL13A, CDC42BPG, DGKG, KCNMA1, FOLR3, ROCK1, FMO3, SMPD3, DGKD, PIGB, ESD, SIK1, AKR1B10, RIC3, CAMKK2, DDX6, MBL2, PEF1, MT1H, ALKBH2, NOLC1, PIK3R3, ASRGL1, S100P, MAP2, DDR2, MDH1, PCSK1, PRKG2, SLC7A2, ACSS2, NTRK1, IL4R, SHMT1, ERCC5, ULK1, MIF, TLR4, HDC, MGST2, S1PR1, MC5R, RPE65, SLC25A21, ALDH1L1, ART1, CD38, PROC, NFATC1, LPA, ARPC5, PRCP, SCN2B, ACE, PDGFB, DOK5, JCHAIN, AURKA, ADAMTS1, ABCA1, THTPA, ALKBH3, DGKB, ALDH9A1, KLRD1, PRKAG3, GALNS, DIO1, PACSIN2, VLDLR, SMPD1, SHMT2, XPC, GLYAT, SOD2, HP, FGF2, LIPF, PRDX5, GPX1, IARS2, SLC23A2, POLA2, ACLY, PAPPA, PPP2R2A, GC, RAMP1, ST14, B3GAT3, PI4K2B, ALDH1A2, GLRA1, EEA1, ALDH6A1, MT1B, SLC39A4, NDUFS8, MMP26, PAM, MDGA2, PADI1, ULK2, OPRL1, PDE6A, XYLT2, CDKL2, APOA5, OGDH, TYK2, HRH1, RAB11A, CLPS, ABL2, GPI, GSR, UAP1, TP73, CCR5, ITGA2B, MAP3K19, MGST3, PTPRE, SLCO3A1, NPSR1, LAMC1, HCK, RDH12, CELA1, ECI2, CMPK1, PPA2, CD2, MCHR1, CHRNA1, POLE, LCK, EZH2, IL1B, MT4, GABRD, FURIN, HAPLN3, CUBN, KRT10, TGM4, SDS, ALK, CASQ2, RAMP3, ROCK2, ADH4, YARS2, CACNB1, PDE4B, TAS1R3, GPBAR1, KCNE1, ITGA2, SLC22A10, RABEP1, CYP4F11, TXNDC11, IGFBP3, HMGCR, XDH, NEIL2, CAPN1, FABP7, DDC, XRCC1, ATP6V1H, COL2A1, RBP7, CYP2J2, RIPK1, TNNI3, TPH2, KLK6, NISCH, EPHA6, XPA, NCF2, RHO, LAYN, MT2A, DIO2, ITIH4, NAGS, MSLN, PRKD1, SEC14L3, TTLL3, SLC22A11, ITPA, RPL37, BGLAP, SLC25A5, SLC7A7, ASIC3, PSME1, PTGDR2, KCNJ14, CYP26B1, EPOR, SLC7A4, NEU2, HNMT, SLC5A6, GRK5, LIPC, CST5, ATP6V1C2, MAEA, TUB, ATP6V0A2, SLK, ACTA2, OAZ1, PIPOX, NT5E, SH2B3, SDHA, MPO, PLCD1, DRD3, NALCN, VCP, IDH2, ANPEP, DCAF4, ATP6V1D, ADGRD1, HDAC8, CRYM, DGKZ, FCGR3A, CYB5R1, STK39, PKD2, CATSPER1, TSSK1B, DYNC2H1, KCNC2, NDUFB7, SKIC3, DNMT3A, CYTH3, SLC39A10, SRD5A1, CENPE, KIF1A, RGL4, MTR, LGR5, IDE, PTK6, SLC2A12, MC4R, CPQ, SDSL, MYC, GAD2, GAPDHS, CYP2C18, SLC18A1, TGM6, PADI2, PLAU, HPX, ADCY2, HSPG2, RAD52, AMPD1, EPHA2, CKMT2, LGALS9, MARK1, PAK1, FLT1, LTB4R2, CP, CAMK2G, ZSCAN25, FLT4, MRS2, PGRMC1, VCAM1, CACNA1S, LAMA1, KCNQ5, CYP3A7, CYBA, CYP2C8, CYP1A2, FBN3, MAP3K10, ENO2, MYLK2, TGFB1, DCD, AGTR2, PTH1R, HS3ST1, LY96, CHRNA10, DMD, RPS6KA1, TRPM6, MAP3K3, ATF4, PPP3CA, CYP24A1, SRC, IRS1, NMRAL1, GCGR, TNFAIP3, GSTM5, STS, SLC1A3, DPYD, ADORA2B, PRDX4, DCLK2, CCDC51, SLC41A1, MKNK1, C5, ZNF804A, ESRRB, NEDD4, BDH1, GUK1, OR52J3, EIF2AK4, ARMS2, SIRT2, HLA-DQB1, ALPL, SLC30A8, GAPVD1, SLC22A5, PTH2R, NUDC, ESR1, SLC1A7, PYCR1, CYBRD1, CAMP, IL6, DAPK2, HTR3E, ZNF423, POLG, ALPP, SIRT3, PHKG1, UTRN, EPHB6, NAT2, FFAR1, RRP1B, SLC7A5, NID1, PLA2G7, FDPS, ATP2C2, SLCO2B1, CFTR, CDKN1A, NT5M, CTSK, CMTR1, SLC10A1, EIF3F, PRKAR2A, PON1, AKR1A1, GRIN2A, LEP, NDUFA13, SCTR, GNAT1, BMX, RPL26L1, L3MBTL1, GUSB, PTDSS2, SERPINA3, PTH, NAAA, FBN2, SLC7A11, MAP4K5, P4HA2, P4HB, SLC2A10, CPN1, CETP, TEX10, SCN4B, DHODH, PLCG1, EPN1, FDFT1, ATP2A1, GMPR, TAS2R16, GPR83, TNK1, STK33, KCNQ3, PCSK9, PFKFB1, PPBP, RYR1, TPO, SRI, NDUFA6, FN1, NAGPA, GHR, PZP, MMP27, CANT1, SCNN1G, LGALS3, ACCS, VCAN, ATP4A, IL6R, AGXT, REEP5, GABRR1, CHRNA7, CACNG8, COMTD1, NPY2R, PKLR, OBP2A, CASR, OGFOD1, NQO2, PPIC, CTNNA2, IGFALS, MAT1A, SLC25A13, IL17RA, APOE, EPHA7, ABCC8, SELP, FGB, PGR, ITK, ANTXR2, SULT1B1, ME3, TRAPPC6A, LMAN1, CES2, TREML4, ITGB3, CCNK, SLC34A2, OR52E2, MARCO, SLC11A2, C8B, PDE7B, SEC14L4, PYGL, SLC28A2, CD55, SLC5A1, HLA-DQA1, EIF3A, PLCL1, LEF1, THSD7B, DMPK, PDE6C, SLC47A1, CD22, BPI, TGM3, NR1D2, GRIK1, AKR1E2, PLG, MGST1, STK10, SLC19A1, RBP5, RDH8, SSTR4, TNFRSF11A, BCAT1, HDAC2, CHAT, ACAT2, SLC40A1, P2RY11, DAOA, PAPOLA, TUBB1, CPT2, SLC15A2, CLOCK, CNGA1, GUCY2C, ERO1B, PAH, TRAF3IP2, RBMS3, SERPINB2, CSN3, PARS2, TH, HSD17B7, PDE8A, SPECC1L, SCGB1A1, VASP, AR, KLK3, FCER2, TGM5, IGSF10, EIF2AK1, F2R, CALCR, MYH14, COL4A4, SCNN1D, POLE2, NEIL1, ASPA, APP, ILKAP, CTSH, MGAT4A, STK17B, TK2, MAST1, RBP1, GLB1, GABRP, FECH, ACYP2, LCTL, RTCB, CYP4F12, DDRGK1, STRA6, CACNG4, UGT2B4, COX6C, CA12, INCENP, CTSB, IMPG2, CCR9, CD3D, ATP6V0D2, BST1, GLYATL1, NDUFA7, GALNT18, SLC39A2, NDUFB4, PHGDH, KRT16, NAT1, CPB2, FKBP5, GSTO1, PDCD1, MAPK6, HDAC9, CPT1A, ZNF165, NPR2, CNR2, PIK3CB, PRKCG, TNFRSF10A, KCNJ1, CPE, XIAP, SLC19A3, IFNA2, COQ8B, NDUFC1, GABRG3, RIPK4, PIM1, ACAD8, VEGFA, FMO1, GGT1, ITGAX, GRK4, BACE1, C9, CALCRL, FOS, CD52, SLC38A4, RND3, SCN3A, S1PR3, CACNA2D1, PRSS1, SLC22A12, AMACR, SLC4A4, BCKDK, SH2D5, SLC29A4, CORO7, ITGAV, IL11RA, CYP2A13, TLR2, RRM2, HPGDS, PRSS53, FTO, CA3, RNF8, LEPR, TJP1, ITIH2, DSCAM, KCNQ1, S100A12, NPM1, SMARCE1, ACOX1, MTNR1B, POU2F1, IL17A, DOCK8, SLC6A13, TBXAS1, MST1R, A2M, AHR, C4BPA, INSR, ITPR2, CEL, CYC1, SELE, PTPN11, CELSR2, ELSPBP1, DMC1, IL16, PDGFRA, ATP1A3, DROSHA, CACNA1H, APOBEC1, ALDOB, RGS5, NDUFS1, EDNRB, ABCB11, EPHA1, TCN1, TGFBR2, SLC2A11, DCK, CSF3R, KLB, ATP6V1C1, FABP3, UMPS, MET, CNR1, SLC16A5, SCN9A, PSAT1, RARA, MAP3K2, CDC25B, AKR1C4, NT5C2, PAPSS1, EPHB2, MAP2K2, IKBKE, LRP2, ARL2, LDHA, NTRK3, BACH1, ANO1, TEK, GUCA1A, GRIA4, SLC9A1, PPIG, FCN2, MAP3K5, IFNAR1, SULT2A1, NBEA, PNPO, CHUK, SLC34A1, VKORC1L1, METTL21A, SULT1A2, SLC2A3, MAP4, HLA-B, TACR2, JAK1, PLA2G4A, PRDX2, MAPK15, KISS1R, CFD, NAE1, HPGD, C11orf65, LTF, HIBCH, SLC9A3, TUBE1, PCYT1A, NNT, ACOT13, GRIA1, CRHR2, IGFBP6, CLCC1, SLC28A3, ADGRL3, TBC1D32, CBR1, EPHB1, P2RX4, IFNB1, RGS19, APLP1, UBA1, EEF1A1, CHST1, PRKAA2, ETFDH, CAD, ST3GAL5, PLK3, FOXO1, SLC36A2, PRKAR1A, SPINK6, CACNA1F, PDGFRB, TNRC6A, GSTZ1, PTPRD, MELK, ADIPOQ, CD163, AANAT, ETS2, SBK3, KMT2E, PTPN12, MAPK8IP1, RNASE3, ATP6V1G3, ORM2, PTGS1, CAPS, ABCG1, ATP8A1, GSTK1, SEMG2, SLC28A1, TAB2, HDAC4, TCIRG1, KANSL3, NOX1, GANC, SIK3, GABRB2, ADAMTS4, PTGER3, RABGGTA, ATG5, PAK6, PPP1R13L, CEACAM5, PNOC, TIRAP, MGAM, SLC22A3, SYTL4, GADL1, GLRX, TAT, S1PR5, FGFR1, PAK4, GLRA3, ERCC3, HTATIP2, HTR2A, PARD3B, ADORA3, ACP1, SLC6A7, RNASE4, PROCR, KEL, KRT1, NDUFB2, GSTT1, CDKAL1, NRG1, TET2, POU2F2, MYH9, OASL, ADAMTS5, CBR3, SRM, GCKR, MT1G, CROT, EPCAM, GRAMD1B, MAN2A1, CYP3A4, FOLR1, PADI3, SLC10A2, PRKACA, CYP2S1, SQLE, GHRHR, TACSTD2, SLC22A7, POLR2A, SLIT1, PDE9A, SLC14A1, H6PD, TANC2, REV1, ATP1A1, NDUFA9, HDAC1, LCN2, SLC44A3, GNB3, PLCE1, PDE7A, AXIN2, GABRG1, LGALS1, YWHAB, MAPKAPK5, PLEKHA1, CYP2E1, VWF, PDE3B, PPARA, RIPOR2, RENBP, TAGLN2, PDHA2, ROS1, ATP6V1E1, TGFBR3, ENG, ERCC2, NR1I2, PSMA6, CRYBG2, ITGAL, CLCN2, KLKB1, SLC12A1, AK8, RBP3, CADPS2, IL11, MAP3K4, DAO, LTA4H, INPP5B, HPD, SIGLEC7, GNMT, ITGB4, BARD1, PCDH19, PGLYRP4, CALR3, PPARGC1B, HTR2B, PICALM, COX5B, GAK, AOC1, NRXN1, PLD1, ATP6V0B, MYO3A, CSF1R, STX1B, SLC2A8, PGK1, PLOD1, GOT2, FLNA, SPTLC1, PLAUR, CELA2A, SRSF4, GRIN2C, KRTAP5-3, THBD, CFL1, PDE4A, BRCA1, PKD2L1, HMMR, FUT2, CANX, CYP51A1, INS, SLCO4A1, TUBA8, ITPKA, HRH4, LSS, NDUFA10, FGFR4, PPP1CA, VAC14, TSPYL1, GGH, GABRR2, BLMH, ABCC11, SERPINB9, MTHFD1, PTGS2, CTH, PERP, POLB, DAGLA, PLAT, SLC7A9, ADRA1D, UNC13D, AFM, CPD, PLOD2, CDH2, ABAT, TBC1D1, TAB1, PAPLN, CPA6, CLU, PDE3A, TRPV5, NR3C2, HEPHL1, PDGFD, SLC5A2, APOL1, PKMYT1, NECTIN4, FOXF2, TP53AIP1, GSN, NOS2, CCND1, PGLYRP2, ABCB8, SRMS, GAD1, GABRA6, ABCC10, ATP4B, NDUFC2, TAS1R2, RPL18, ADH6, DYRK1A, BMP2K, PRKDC, ADRA2B, ALDH3A2, PDE4C, CYP19A1, AARS2, GRIK4, DLAT, TMPRSS2, FBXL17, TRAF1, IVD, EPHA5, SLC1A1, ADRA2A, CCL8, IMPDH1, CADPS, CPOX, NDUFS2, RIPK2, FAP, YEATS4, MAPK13, SREBF1, GSTA5, SLC6A11, MYH7, EPHX1, NIM1K, PFAS, PYGB, LRRC15, MAP3K6, TPH1, PECR, PKN1, CRTC2, IL2RB, B3GAT1, SLC16A8, EHHADH, PPP2R1A, PRF1, NEDD4L, NOS1AP, SFRP4, SLC25A15, SLC12A5, PDHA1, ATF2, GP6, ALDH5A1, STK38, AS3MT, BCL2L11, UGT1A9, SLC8A1, FABP4, MYO1E, MR1, NRP1, TLR8, BCAT2, MAP4K4, KL, NEK11, NUAK1, ALAD, CHRM3, GRM1, FARP2, CIB1, TXK, KLK1, TCN2, PTPRC, CMA1, MC1R, COMP, CASP7, SUCLG2, IRGC, MATK, HEXB, ABCB4, MSMO1, CACNA1B, PLEKHA4, GLCCI1, NOS3, ARHGAP12, TLR3, SH3BP2, ATP6V0A4, SLC13A5, CYP4F2, EPX, TUBA3C, SMPD4, ELN, IFNGR2, HSPA5, SERPINB6, HTR3D, MMP10, STXBP2, CYP2B6, IDS, MDM2, ENTPD5, CD58, GALE, TRPV1, LIG3, SLC31A2, KAT2A, HTR1D, MAP1A, VKORC1, NUMA1, G6PD, TRAPPC4, CYP27A1, ANTXR1, RDX, SLC16A1, EPHA8, CASP9, SLC2A6, AKR1C3, ANXA2, GHSR, NRP2, MLNR, RB1, KAT2B, DLG5, ERBB4, ATP7B, P3H1, GCSH, EGF, SERPINB5, PRKCZ, SGK1, IFNAR2, MAP3K9, MCCC2, ABCC4, SLC10A6, CLCN6, SIK2, IL18, EPHA4, COL22A1, BCO1, MAP2K3, GLIPR1, EDNRA, ERBB2, SEC14L2, XIRP2, AADACL2, SLC2A7, TNK2, CYP3A5, ATP6V1G1, PICK1, CAT, SLC6A14, ITGA4, RRM1, FSIP1, MAP4K2, EGLN2, NFKB1, APLF, TRPM7, F5, GRID2, CHEK1, MYL12A, TAAR6, SIRT5, DGKA, KCNC1, DPYSL2, LIMK2, ACSBG1, HFE, CPS1, SCN10A, SMO, PTAFR, CASK, STK36, KCNB1, BDKRB1, OAT, HRG, SPR, IL4I1, MTAP, SLC30A5, PRKAG2, BRAF, SLC29A1, FDX1, ACADS, RETSAT, ABCC3, YES1, OPRM1, F2, CYB5A, DYRK1B, CDK15, SLC12A8, PYGM, HABP4, POLA1, PVR, GIPR, SLC3A1, LAMB1, PREP, MTTP, KCNH6, SMG6, GPR12, SF3A2, SERPINE1, PLOD3, ZNF134, UGT2A1, MMACHC, APOB, PFKFB4, BAAT, CERKL, PCTP, PSPH, ALDH3A1, LCN9, CPN2, SEMA3C, CMTM8, CD247, LATS1, DNMT1, NEK3, LPL, RPS9, CSMD1, AASS, PCSK2, CACNA2D2, SERPINB3, ADA, NCOA2, KCNN3, PIK3CA, EPHX2, CD4, AVPR2, SLC22A4, DHRS4L2, SLC5A8, CYP2C9, DSP, NUCB1, HSP90AA1, SCNN1B, SLC34A3, MYO1H, SDHB, UGDH, HADHA, CEPT1, ATP2B3, SULT1C2, CACNA1C, TNFRSF17, CYP1B1, PPARG, TCF7L2, CYP2W1, KCNK2, PTGES, PARP1, MTRR, HPN, SLC41A3, CLCNKA, C3, EYS, ACHE, PTGR1, ABCB1, SLC30A2, NPY4R, PGAM2, AKR1B15, MT1E, CXCR4, KRT9, KCNIP1, PPT1, P2RY12, CBS, ABCA3, SLCO1B3, TNFRSF1B, SERPINF1, TNFAIP6, BAG1, AQP2, MMP21, SLC30A3, PARP3, ARID5B, CYSLTR2, F9, NR0B1, SPIRE2, CACNG1, HSP90B1, HTR1E, MINK1, GRIN1, GRM8, CA4, CXCL12, ABCC9, DOT1L, CYP4B1, CACNA1D, KCNMB1, CCK, HNRNPH2, DAPK3, GSTM4, SCN7A, GNLY, AOX1, SLCO2A1, FTH1, SLC4A7, BCHE, SLC12A6, TOP2B, FABP2, VIM, ATP6V0A1, CARS2, HNF1A, PCYT1B, GALK1, ADCY1, CA6, ASPH, TFRC, PURA, BMPR2, KCNH2, FHIT, SCN5A, GRIN3B, LPIN1, NPR3, TFF2, RASSF1, ITIH3, IL12B, FTCD, GOT1, GSK3A, XPNPEP2, GPR55, SLC26A9, CRAT, JUP, GRIA3, PLIN1, SCN1B, NUDT15, ATF5, FASN, SLC30A4, NEK1, PDE5A, ACVRL1, FGR, SLC1A6, SRR, PTS, GCAT, CERS6, HAO1, IFNL4, PDYN, ADH1B, TFR2, AXIN1, SYK, TIE1, SERPINA5, IYD, ADCY5, NDUFV3, CRY1, NPC1L1, KCNN2, CACNA1E, SLC16A3, ATP2B4, KIF2C, SLC12A2, DPP6, CSNK1G2, DHCR7, CHRNA6, KLC1, RYR2, LTK, EBP, RPL10L, GMPS, TNFSF11, TGM7, GRM2, NR5A1, CYP4A11, SNRK, CACNA2D3, NR4A3, PCK2, ACTG1, OXSR1, HEPH, ADCYAP1, NFIB, FBXO41, MMP19, HNRNPA2B1, KCNJ12, HAL, PPOX, NCF4, NRIP1, DRD2, TOP2A, CPA2, PDF, HCRT, ME1
Column: mmc5.xlsx-Sheet1-Unnamed_5

Genes (27): CFTR, OPRM1, CYP3A5, ADRB1, GRK4, CACNA1S, SLCO1B1, CYP2C8, TPMT, HLA-B, CYP2C9, G6PD, NUDT15, CYP2D6, SLC6A4, ABCG2, CYP2B6, CYP4F2, HTR2A, IFNL3, CYP2C19, ADRB2, VKORC1, COMT, GRK5, DPYD, RYR1
Column: mmc6.xlsx-Sheet1-Unnamed_6; mmc7.xlsx-Sheet1-Unnamed_7

Genes (53): POLA1, MSRA, PPP3CA, GRID2, DMD, TLK1, SCN8A, GALNT17, KCNIP4, IGH, SPTLC3, MAP3K5, TLL2, ADGRV1, CIT, STK3, MAPK10, CPQ, PDE4D, ANKS1B, GRIN2B, ANKFN1, ZNF385D, PRKCE, PLCL1, SORCS2, LRMDA, EYS, SUGCT, NBEA, JAK1, ADK, CASK, KCNH1, PTH2R, MRC1, AGBL4, SLC16A7, GPHN, MAP4K3, FHIT, ENOX2, NRG3, CADM2, RABGAP1L, PTGFR, KCNMA1, SLC4A10, PDE4B, EPHA6, SYT1, STS, MAD1L1
Column: mmc8.xlsx-Sheet1-Supplementary_Table_7_Genes_which_contained_more_or_less_variants_based_on_a_designate_gene_length

Genes (55): SULT1C3, CYP3A4, CYP2C18, HSD3B2, CYP3A5, ALDH1B1, DPYD, CYP2W1, CYP2A13, UGT1A9, ALDH3A2, CYP3A43, TBXAS1, CYP4B1, NAT2, ALDH1A2, CES2, HSD17B4, ALDH2, RDH12, CYP2J2, SPR, GSTZ1, RDH8, ALDH6A1, ALDH5A1, CYP2B6, CYP4F11, CES1, CYP2D6, FMO3, MTHFR, MGST1, CYP2C19, NMRAL1, GSTO1, CYP4F2, CYP11A1, CYP1A1, G6PD, ALDH1L1, CYP26A1, FMO1, UGT1A1, SULT1A2, CYP1B1, CYP2A6, CYP19A1, XDH, RRM1, GSTM5, UGT3A1, NUDT15, GSTA2, ALDH3A1
Column: mmc9.xlsx-Sheet1-Unnamed_5

Genes (78): SLC2A9, SLC22A4, SLC5A7, ABCC11, SLC34A2, SLC25A18, SLC25A21, SLC12A5, SLC39A2, SLC12A3, SLC13A2, SLC39A4, ABCG1, SLC28A1, SLC2A11, ABCC8, SLCO1B3, SLC52A2, SLC4A8, SLC6A6, SLC14A1, SLC6A9, SLC15A2, SLC36A1, SLC13A1, SLCO4C1, ABCG8, SLCO3A1, SLC4A10, SLC2A6, ABCB1, SLC44A3, SLC16A5, SLC25A29, SLC1A1, SLC16A1, SLC5A8, SLC22A10, SLC8A1, ABCC4, ABCA1, SLC26A4, ABCC6, SLC26A9, SLC2A12, SLC9A3, ABCA5, SLC22A8, SLC7A2, SLC1A5, SLC5A2, SLC38A4, SLC9A1, SLC25A2, SLC6A14, SLC38A1, SLC4A7, ABCC10, SLC22A1, SLC12A4, SLC25A5, SLC29A3, ABCG2, SLCO1C1, SLC22A5, SLC2A8, SLC2A7, SLC7A7, SLC12A2, SLC19A1, ABCB4, SLC5A6, SLC40A1, ABCC1, SLC41A3, SLCO1B1, ABCB5, SLC22A11
Column: mmc10.xlsx-Sheet1-Unnamed_5

Genes (94): MC3R, ADRB1, KDR, OPRK1, RYR2, IRAK1, GRIN2A, IFNAR1, TRPM3, GRIN2C, HTR3D, EPHB4, OPRM1, ADRB2, ESR2, EGFR, IL4R, AVPR1B, EPHA6, FLT1, GHRHR, PTGFR, ERBB3, EPHA2, P2RY2, CHRNA10, AVPR2, P2RY12, OPRL1, EPHA7, CCR5, GRM8, GPR35, TRPV1, EPHB6, GABRE, ADORA2B, GRM7, IL17RA, GABRR1, GPER1, RYR3, GRIK1, FLT4, ACVR1, EDNRA, CHRNA6, TACR2, FLT3, EDNRB, DRD4, GABRG3, FGFR4, EPHB1, RARA, GCGR, TNFRSF8, HTR3A, CSF1R, ERBB2, EPHA4, HTR1E, GRK4, ESR1, GRIK4, MC5R, GRIN1, GRIN3A, VDR, ROS1, P2RX4, TRPA1, EPHB2, GABRA3, MPL, EPHA8, TEK, BMPR2, SSTR3, TLR7, GRIK5, AXL, HTR2A, THRB, MUSK, NTSR2, RYR1, ALK, GRM4, GABRA4, FPR1, GRIA3, FGFR1, GRM1
Column: mmc11.xlsx-Sheet1-Unnamed_5

Genes (9): TP53, HMGB1, PARP1, GRB2, SLC19A1, TP73, AKT1, AKT2, XPC
Column: mmc13.xlsx-Sheet1-Unnamed_5; mmc14.xlsx-Sheet1-Unnamed_4

Paper: PMC11846038
